Paper: PMC12399430
Source: Rummagene, which extracts columns of genes from supplementary tables. Genes are given as human symbols even where the study used another organism, and not in the table's order.

Column: 41388_2025_Article_3476.nxml-Table_8-Symbol
Genes (11): CCL2 DKK1 IL10 IL11 IL1B IL6 LTA RSPO2 RUNX2 TNFSF11 VEGFA

Column: 41388_2025_Article_3476.nxml-Table_9-Reference
Genes (5): EDC4 EPHA2 MCM7 QARS1 TPR
